Paper: PMC6691175
Source: Rummagene, which extracts columns of genes from supplementary tables. Genes are given as human symbols even where the study used another organism, and not in the table's order.

Column: fmicb-10-01675.nxml--Primer
Caption: plasmid DNA extraction kit (Takara). Primers used to amplify gene fragment are shown in **Table 2**  Primers used in this studyp1p2p3p4p5p6p7p8p9p10p11p12p13
Genes (6): EXOSC6, EXOSC8, EXOSC2, EXOSC9, EXOSC10, EXOSC1
